Paper: PMC8481886 (part 4 of 4)
Source: Rummagene, which extracts columns of genes from supplementary tables. Genes are given as human symbols even where the study used another organism, and not in the table's order.

Column: Table_1.xlsx-A_subsets-fetal_MSC_adipose_tissue_MSC
Genes (9): ACKR3, CAMTA2, COL5A3, GPR68, IFI44L, LAMA2, PDPN, SCUBE3, VEPH1

Column: Table_1.xlsx-A_subsets-iMSC_fetal_MSC_bone_marrow_MSC
Genes (47): ABCA7, ADGRA3, ANAPC2, ARL4D, CCDC184, CEP250, CYTIP, DLX1, DOCK9, EDA2R, EPB41L1, FARP2, FSIP1, HCN3, HTR7, IGFBP2, INHBB, ITGA7, KDM4C, KIAA1217, MACROD1, MATN3, MINDY4, MKX, MMP24, MYPN, NPAS1, OLFML2A, PGAP4, PGF, PLCE1, PSG4, RNF150, RNF182, SEMA3F, SLC6A16, SPINT2, TBX15, TCP10L, THNSL2, TMEM59L, TMEM8B, TNFRSF25, TRAF1, VAX2, VWA5A, WIZ

Column: Table_1.xlsx-A_subsets-iMSC_UC_MSC_adipose_tissue_MSC
Genes (21): ALKBH8, CARNMT1, EEA1, GAS2L3, GTF2A1, H4C8, IFFO1, IFI27, LAMA1, MDM2, NF2, ORAI2, PHLDB3, PITX2, PTPRD, SPON2, SPP1, TBC1D24, UFSP1, UHMK1, ZNF79

Column: Table_1.xlsx-A_subsets-fetal_MSC_UC_MSC_bone_marrow_MSC
Genes (113): ABCA9, ADRA2B, AMT, ARMCX4, C3orf18, CADPS, CD34, CDH24, CDKN2C, CDYL2, CEND1, CIART, CNFN, CRHR1, CST6, CTSW, CYP11A1, DIRAS3, DMPK, DNAJA4, DOCK3, DSCAM, ERAP1, ESPNL, FAXDC2, FGL2, FOXO6, GAP43, GGT7, GNG7, H2BC18, HCLS1, HEMK1, HOXC10, HPSE, HSPA2, HSPB3, HTR1E, ICAM4, IFNE, IRX5, JAM2, KDM2B, KLHL3, KRT17, LAT, LRG1, LRRC56, LSR, LTBP1, MAGI1, MAML2, MAP3K14, MECOM, MTCL2, MYOM2, NCKAP5, NEK11, NF1, NFATC4, NLRP1, NOP9, NPR1, NPSR1, OR56B1, OXCT2, P2RX6, PASK, PCDH10, PCDHGA5, PLCH2, PLCL1, PODNL1, PRSS53, RAB33A, RCBTB1, REEP6, RFTN2, ROPN1L, SAMD3, SH3RF3, SHOX2, SIM2, SIT1, SLA, SLC12A6, SLC14A1, SLC2A11, SNCAIP, SOX8, STPG1, TAF8, TAPBPL, TBC1D3C, TBC1D5, TMEM35A, TSPYL6, TTC7A, VCAM1, WDR89, ZBBX, ZFR2, ZFTRAF1, ZNF154, ZNF177, ZNF251, ZNF350, ZNF517, ZNF555, ZNF740, ZNF8, ZNF80, ZSCAN29

Column: Table_1.xlsx-A_subsets-iMSC_fetal_MSC_adipose_tissue_MSC
Genes (8): CDH4, COLEC12, EPB41L3, HOXD3, KRT7, OLFML2B, STAC, WNK4

Column: Table_1.xlsx-A_subsets-bone_marrow_MSC_adipose_tissue_MSC
Genes (18): ABCC9, ALPL, BAIAP2L2, CCN4, CH25H, COMP, FAM20A, FNDC1, GREM2, HOXD8, MYO1D, NCAM2, NINJ2, PSG3, PSG5, RUNX1T1, SFRP4, TMEM140

Column: Table_1.xlsx-A_subsets-fetal_MSC_UC_MSC_adipose_tissue_MSC
Genes (22): ABLIM3, AHDC1, ANKRD36, BNC1, C17orf75, CXCL1, CXCL6, DDIT4L, DST, EPHB1, FERMT1, GCC2, HOXA2, PCIF1, PEG10, RAB7B, ROR2, SLC1A4, SLC5A3, SLC7A8, TRPV2, ZFPM2

Column: Table_1.xlsx-A_subsets-iMSC_fetal_MSC_UC_MSC_bone_marrow_MSC
Genes (670): ABCC3, ABCG1, ABHD11, ABHD17B, ABLIM1, ACER3, ACP6, ACTG2, ACTR3B, ACTR5, ADAMTSL5, ADAT3, ADHFE1, ADI1, ADORA2B, ADRB2, ADSS1, AGFG1, AIM2, ALAS1, ALDH8A1, ALG2, ALMS1, AMOT, ANKMY1, ANKRD1, ANKRD13D, ANKS6, ANO8, AP1G2, AP4M1, APBB2, APOL2, ARHGAP33, ARHGAP44, ARHGEF10L, ARHGEF19, ARHGEF9, ARID2, ARID3B, ARL15, ART1, ATAD2B, ATF6B, ATG13, ATG16L2, ATP6V1E2, ATP9B, ATXN1L, AVP, BAHD1, BBS12, BCL11A, BCL2, BCR, BDKRB2, BEND3, BGLAP, BICD1, BRCA1, BTN2A2, BTRC, BUB1B, C18orf54, C19orf47, C1orf56, C2orf68, C5, C5orf46, CA13, CACNB1, CALB2, CALHM5, CALHM6, CALML4, CAMK1D, CAND2, CAPS, CARD11, CARD8, CASD1, CAVIN2, CC2D1A, CCDC120, CCDC126, CCDC138, CCDC8, CCHCR1, CCNI2, CD79A, CD83, CD86, CDC14A, CDCP1, CDH6, CDIP1, CDK17, CDK5R1, CDKN2A, CEP162, CEP70, CEP72, CEP85, CFAP410, CFHR2, CHAF1B, CHML, CHRNE, CHST1, CHST2, CHTF8, CMTM8, CNIH2, CNTLN, COLQ, COQ7, CPLANE2, CPM, CRACR2B, CRCP, CREBL2, CROCC, CRYM, CSF1R, CSTF2T, CTC1, CTSH, CTU1, CYP27A1, CYP27C1, DAGLA, DAPK1, DCLK3, DCLRE1A, DCP1B, DDX19A, DEPDC5, DEPP1, DHX8, DIP2A, DIPK2B, DIS3, DLG1, DMXL2, DNA2, DNALI1, DNMT3B, DOCK2, DOT1L, DPH6, DPY19L3, DPYSL4, DTX3L, DUSP15, DYRK1B, E2F2, ECHDC1, EDARADD, EEF1AKMT2, EFNB2, EFR3B, EHD3, EHHADH, ELAC1, ELAVL1, ELL3, EME1, EML2, ENO3, EPHA8, EPHB2, ERI2, ETV3, EVA1C, EXOC6, EYS, FAM107B, FAM114A2, FAM167A, FAM193B, FBXL17, FBXO45, FBXW8, FDX1, FGF1, FGF18, FGF23, FGF5, FGFR3, FIGNL2, FKBP9, FKBPL, FLCN, FLYWCH1, FOS, FOSB, FOXO1, FSD1, FUZ, GABRB3, GBGT1, GCHFR, GCNA, GM2A, GMPR, GNAI1, GOLGA7B, GPATCH8, GPR107, GPR162, GRB14, GRIP2, GRK6, GSDMA, GSTM3, GSTO2, GTF2H1, GYG2, H2AZ2, HAPLN3, HDAC11, HDAC8, HDAC9, HDHD3, HECTD2, HELLS, HES1, HES4, HES6, HEXIM1, HEXIM2, HEY1, HGD, HIP1, HIRA, HLA-DMA, HMGA2, HMGB3, HMOX2, HNRNPA1L2, HNRNPUL1, HPS4, HS2ST1, HSD17B8, HSPA1L, HUS1B, HVCN1, IFT57, IFT70A, IFT81, IKZF2, IL17D, IL18BP, IL27RA, IL5RA, IMPACT, INPP4A, INTS8, IQGAP3, IQSEC2, ISG20, ISYNA1, ITPKA, ITPKC, ITPR1, JAG1, JAK2, JMY, JUP, KAZALD1, KBTBD11, KBTBD6, KBTBD7, KCNK1, KCNMB3, KDM4A, KHDC1, KIAA0232, KIAA1671, KIF13B, KIZ, KLC4, KLHL17, KLHL26, KLK1, KLK3, KPNA5, KPTN, KRABD4, KRR1, KRT18, KRT80, KRTAP10-11, KSR2, KYAT1, L3MBTL1, L3MBTL4, LAMP3, LAMTOR3, LCAT, LCOR, LDLRAP1, LEPR, LGALSL, LIF, LIMCH1, LIMK2, LIN7C, LMBR1L, LMNB1, LMO7, LPAR2, LPAR6, LPCAT2, LRRC1, LRRC23, LRRC3, LRRN3, LSAMP, LTA, LURAP1, LYL1, LYSMD1, MANSC1, MAP2K7, MAP3K10, MAP3K5, MAPK11, MBD5, MBOAT1, MCCC2, MEAF6, MED14, MED16, MED17, MELTF, MEST, MGARP, MIB1, MICALL2, MIPOL1, MLLT3, MLYCD, MMAB, MMP11, MMS22L, MOS, MPG, MPND, MST1, MTG1, MTHFD2L, MTRF1, MYCL, NANP, NAPEPLD, NBEA, NCAN, NCAPG2, NDUFAF3, NDUFC2, NECAB3, NEDD4L, NEK2, NEURL2, NFATC1, NFE2L3, NFRKB, NFYA, NFYB, NID2, NIT1, NOD1, NPB, NPHP1, NPHP4, NRK, NRP2, NSD3, NTF3, NUF2, NUFIP1, NUP98, OAS1, OPRL1, OR2A42, ORC1, ORC4, OVGP1, P2RY11, PACSIN3, PARP16, PCBD2, PDCD11, PDE5A, PDF, PDGFD, PDK2, PDK3, PER3, PEX11A, PGAP1, PGGHG, PHKA1, PICK1, PIEZO2, PIGL, PIK3CB, PIM3, PIN4, PITX1, PJVK, PLA2G12A, PLEKHF2, PLEKHG2, PLEKHG3, PLPP2, PNMA8A, PNPLA7, POLR1A, POLR1G, POLR2E, POT1, POU6F1, PPID, PPP1R13B, PRKAR1B, PRKX, PROSER2, PRR4, PRRT2, PRUNE2, PTGER2, PTGER4, PTK2B, PTP4A3, PTPRU, PTX3, PURG, RAB12, RAB38, RABGGTA, RABIF, RAPGEFL1, RASD1, RAVER2, RBPMS2, RCCD1, RCHY1, RCOR2, RDH5, REC8, REP15, RFK, RGP1, RGS3, RHOBTB2, RIGI, RIPK4, RMP64, RNASE10, RNF122, RNF138, RNF166, RNF169, RNF44, RNFT2, RREB1, RSPO2, RUNX3, S100A14, SALL2, SARM1, SART3, SASS6, SAXO6, SCLY, SCNN1D, SEC14L2, SELENBP1, SEMA3A, SEMA4G, SEMA6B, SEPSECS, SEPTIN4, SERPINA3, SERPINI1, SERTAD4, SETD4, SEZ6L2, SFT2D3, SGMS2, SGO1, SH2D5, SH3BGR, SH3BGRL2, SH3RF2, SHROOM2, SHROOM3, SIK1, SIK2, SIPA1L3, SLC16A4, SLC17A9, SLC19A1, SLC22A1, SLC23A2, SLC24A1, SLC26A11, SLC29A4, SLC2A8, SLC35G1, SLC35G6, SLC45A1, SLC45A4, SLC68A1, SLC6A6, SLC7A7, SLC9A8, SMAD6, SMCHD1, SMG6, SMO, SMURF1, SMYD5, SNCA, SNN, SNX15, SOCS3, SOCS6, SORBS2, SP4, SPACA9, SPATA2, SPATC1, SPC25, SPEG, SPINDOC, SPPL3, SPRY1, SPTBN4, SREBF2, SSX3, ST3GAL2, ST7L, STBD1, STK17A, STK38L, STX17, STXBP4, SUSD2, SUSD5, SVEP1, SYN2, SYNE2, SYNE3, SYTL4, TAF1D, TASOR, TASP1, TBC1D3B, TCF7L1, TEPSIN, TEX11, TGIF2, TGS1, THSD1, TIAM2, TIGD7, TIMM17A, TIMMDC1, TIRAP, TM7SF2, TMC4, TMEFF1, TMEM107, TMEM128, TMEM132B, TMEM143, TMEM164, TMEM186, TMEM234, TMEM59L, TMEM67, TOR4A, TRIM45, TRIM46, TRIM65, TRMT10A, TRMT2B, TRMT6, TSPYL4, TSTD1, TSTD2, TTC12, TTLL7, TUBA4A, TUBB2B, TXNL4B, UBASH3B, UBE2R2, UCK1, UCN, ULK3, URB2, USH1G, USP12, USP30, UXS1, VASH1, VWA1, WAPL, WASHC2A, WDHD1, WDR27, WDR35, WDR83, WRAP53, XIAP, XKR6, ZBTB35, ZBTB39, ZBTB42, ZBTB6, ZC4H2, ZFP64, ZIK1, ZNF10, ZNF136, ZNF182, ZNF185, ZNF2, ZNF205, ZNF224, ZNF225, ZNF24, ZNF250, ZNF254, ZNF28, ZNF280B, ZNF324B, ZNF333, ZNF334, ZNF33B, ZNF383, ZNF404, ZNF414, ZNF415, ZNF432, ZNF433, ZNF439, ZNF442, ZNF468, ZNF470, ZNF484, ZNF512B, ZNF561, ZNF584, ZNF624, ZNF649, ZNF763, ZNF771, ZNF821, ZNF837, ZNF841, ZNF845, ZNF860, ZNRF3, ZRSR2, ZXDC

Column: Table_1.xlsx-A_subsets-iMSC_bone_marrow_MSC_adipose_tissue_MSC
Genes (7): AKR1C3, CACNA1C, HOMER2, INHBE, INSYN1, NFASC, TNFSF9

Column: Table_1.xlsx-A_subsets-iMSC
Genes (237): ACADS, ADTRP, AFG2A, AGMAT, ALDH1A2, ALG10, AOAH, APLN, ARFGEF3, ARHGAP8, ARHGEF25, ARHGEF28, ARHGEF39, ARHGEF4, ARRB2, AUNIP, BCL2A1, BDH1, BMP2, BORCS5, C1D, CACNA1H, CACNA2D3, CACNG1, CASZ1, CATSPERZ, CAVIN4, CCDC3, CCNO, CD163L1, CD52, CEMP1, CENPP, CERKL, CFAP57, CHMP4C, CILP, CLEC4D, CLSTN2, COQ4, CPZ, CRMP1, CRYBA2, CYP4X1, DCLRE1B, DGKH, DISP2, DMTN, DNAAF3, DNER, DNM3, DTX1, EEF1A2, EHMT1, ELMOD1, EREG, ERP44, ESCO2, FAM222A, FBXL19, FBXL8, FDXR, FERMT3, FGD3, FGR, FOXH1, FRMPD3, FSTL4, GABRB1, GAL, GALR2, GNA14, GPR143, GPR183, GPRIN1, GRPR, H2AC11, H2BW2, H3-4, HAUS6, HERC5, HOPX, HOXD4, HSD17B1, IDO2, IGSF3, IL2RB, INAVA, INSL5, INSR, KCNF1, KCNH2, KHDC3L, KIAA1328, KIF13A, KIF24, KRT81, KRT86, KRTAP1-5, KRTAP4-8, LDHC, LMO2, LRRC18, LTB4R, MAN2A2, MAPK4, MAPK8IP2, MARVELD2, MED13, MGAT3, MGAT5B, MLC1, MRM1, MSX2, MTBP, MTERF4, MYBL2, MYEOV, MYOG, NAA40, NCF2, NEFL, NEIL1, NETO1, NKX3-2, NLRC3, NOL4L, NR1I2, NR2E1, NSG1, NUDT8, OPRPN, OR10AG1, OR13C2, OR1L8, OSGIN1, PALMD, PAPLN, PCDHA1, PCDHAC2, PCDHB10, PCDHB2, PCDHB5, PDYN, PELI3, PGA3, PIF1, PKNOX2, PLA2G12B, PLAAT2, PLAC8, PPARGC1A, PPL, PRAC1, PRAMEF17, PRELID3B, PRPF39, PTGER3, PTPRN, PTPRS, PWWP2B, RAB14, RASD2, RASGRP2, RBM47, RBP5, RBP7, RECQL5, RFT1, RGCC, RIBC1, RIPOR2, RNF111, RPH3A, SART1, SCGB3A2, SDR16C5, SERPINB9, SIRT4, SLC37A1, SLC6A1, SLC7A14, SLC8A3, SNX32, SORL1, SPANXB1, SPO11, SPTA1, ST8SIA2, STK32C, STXBP2, SUPT7L, SYT3, TAF3, TAMALIN, TBX1, TEKT1, TFAP2C, TFAP4, TFEC, THAP8, TICRR, TIMP4, TLCD3B, TMEM151A, TNFAIP2, TONSL, TRAIP, TRIL, TSLIG3B, TTC28, TYMP, UBE2NL, UCN2, UNC13A, USP25, USP40, USP45, VDAC2, VIPR1, WDPCP, WDR62, XDH, ZC3H7B, ZDHHC21, ZNF347, ZNF354A, ZNF454, ZNF467, ZNF510, ZNF516, ZNF551, ZNF574, ZNF611, ZNF772, ZNF785, ZRANB3

Column: Table_1.xlsx-A_subsets-iMSC_fetal_MSC_UC_MSC_adipose_tissue_MSC
Genes (153): ABCA2, ABCD1, ABCF3, ADAM23, ADGRG6, ALB, ANKRD52, ANXA10, AP5Z1, APOM, ARHGDIB, ARHGEF11, ARMC5, ARMC9, ASB13, ATOH8, AURKB, B4GALNT4, BDKRB1, BRF1, C1orf159, C6orf120, CAPZA1, CCNT1, CD109, CD164, CD55, CDC42SE1, CDCA3, CEP290, CGNL1, CHST10, CKAP2L, CNOT3, COA6, COQ8B, CPE, CRTC2, CYP51A1, DHTKD1, DNAAF2, DPP4, DSEL, DSG2, DTL, ECE1, EDN1, EDNRA, EFNB1, EHMT2, ENTPD5, ERGIC2, ESCO1, ETS2, F2RL1, F2RL2, FANCD2, FBRS, FKBP8, GDPD1, GLB1L, GLYCTK, GMNN, GTSE1, HAND2, HECW2, HMGB1, HOXB6, HYAL3, IGF1R, IKZF4, IL1R1, IL32, INCENP, IRF2BP1, KIF15, KIF26B, KIRREL1, KLC2, LSM6, MALL, MAMDC2, MBP, METRN, METTL16, MIIP, MMP1, MMP23B, MPV17L2, MTF2, MVK, MYBBP1A, NCAPD3, NOX4, NR3C2, NXT2, ORAI1, PABPC4L, PBX1, PCDH9, PDGFA, PDLIM4, PDZRN3, PERP, PIMREG, PITPNC1, PLCB1, PODXL, POLD1, PPARG, PRAMEF13, PRMT7, PRR11, PTHLH, PTMA, PTPN23, PYCR3, PYGO2, RDH13, RNF215, RNPEPL1, ROBO1, RRM2, RRP9, RUFY2, S1PR3, SACK1D, SEMA4B, SLC38A12, SLC9A4, SLF1, SLX4IP, SSTR1, SYN1, TACC3, TADA2A, TAF1, TENT5B, TFPI2, TNFRSF10A, TNFRSF6B, TRAPPC9, TYRO3, UBR1, ULBP1, VAC14, VPS26A, WASHC2C, ZC3H12A, ZDHHC14, ZFYVE27, ZNF480, ZNF688

Column: Table_1.xlsx-A_subsets-UC_MSC_bone_marrow_MSC_adipose_tissue_MSC
Genes (28): ALPK1, CBX7, COXFA4L2, CPEB1, CPNE8, CSMD2, DEPTOR, EMX2, FBLN7, GPC4, HOXB5, HSPG2, IRAK3, KCNJ8, LAMC2, LARGE1, MILR1, MR1, PI16, PIGZ, PLPP7, SAMD9L, SCP2, SLC15A3, SLC49A3, STAT5A, STXBP6, TNFSF4

Column: Table_1.xlsx-A_subsets-fetal_MSC_bone_marrow_MSC_adipose_tissue_MSC
Genes (21): AK5, EBF3, ENPP2, FAM180A, GHDC, HEPH, HOXA4, KCNK2, MAFB, NCALD, PDE1C, PENK, PTGIS, SGCD, SLC22A23, SNTB1, STEAP2, SYT7, TIAM1, TMEM119, ZNF385D

Column: Table_1.xlsx-A_subsets-iMSC_UC_MSC_bone_marrow_MSC_adipose_tissue_MSC
Genes (58): AKR1C4, AOX1, AQP11, ARHGAP31, ARRDC4, BMPER, BST1, BTN3A3, CARMIL1, CCDC137, CCL26, CDA, DDX60L, ERAP2, FHOD3, GDPD5, GFRA1, GRIA3, HERC3, HERC6, IFI30, IFIT3, ITGA1, KRT34, MEIS3, MID2, MSC, NAT1, NEK7, NXPH4, OAS3, PCGF5, PCTP, PML, PODN, PPP1R3D, RAB3IL1, RAET1G, RAP1A, RASSF2, REEP3, RHOU, SLC1A3, SLC9B2, SULF2, TIPE3, TMEM171, TMEM63A, TNFRSF11B, TP53I11, ZFP3, ZNF215, ZNF219, ZNF232, ZNF573, ZNF594, ZNF616, ZSCAN31

Column: Table_1.xlsx-A_subsets-iMSC_fetal_MSC_bone_marrow_MSC_adipose_tissue_MSC
Genes (11): ARHGAP28, BAALC, CHST15, CORO2B, EBF1, IL20RB, LAMA4, NLGN1, PAMR1, PTGS1, STAT5B

Column: Table_1.xlsx-A_subsets-fetal_MSC_UC_MSC_bone_marrow_MSC_adipose_tissue_MSC
Genes (99): ABCA8, ABTB2, ACVRL1, ADAMTS2, ADGRL4, ADIRF, AGTR1, AKR1C2, AKT3, AMPH, APOL3, ARHGEF35, ASTE1, ATP6V1G2, BCORL1, BDNF, BMP6, C1R, C1orf162, CAT, CD302, CEP170, CFB, CLCN5, CLEC11A, COX7A1, CPEB4, CPED1, CRYAB, CSGALNACT2, DCN, DOK5, EDIL3, EGFLAM, ELK3, EMILIN1, ESM1, FAM50B, FGFR1, GLI2, GSTT2, GSTT2B, HAPLN1, HHIP, HOXA5, HOXB2, HOXC4, HOXC8, HOXC9, HSPB2, HSPB6, HSPB7, IL15, ISLR, ITGA2, ITGBL1, KCTD12, KIAA1549L, LACC1, LUM, LURAP1L, MAN1A1, MMP23B, MRGPRF, NAALADL1, NBPF11, NIBAN1, NID1, NTM, NUPR1, OR11H1, PHETA2, PLAC9, PLAG1, PLD6, PNMA2, PRPH2, PRRX1, PSMB9, PTGFR, PYROXD2, RGS17, RGS4, SAMD11, SETBP1, SGCE, SLC39A8, SLFN11, TCEAL7, TCF7L2, TMEM200A, TMEM204, TRANK1, TRIM52, TSHZ3, UFL1, UNC5B, XYLT1, ZNF365

Column: Table_1.xlsx-A_subsets-UC_MSC
Genes (313): A1BG, ABCA3, ABTB3, ACSF3, ACSS3, ADAMTS4, ADAT2, ADCY10, AGAP4, ALDH1A1, ANKLE2, AP1S3, APOA1, AQP6, ARHGAP11B, ARHGAP42, ARSI, ATOH7, ATP10D, ATP6V0D2, ATXN2L, B3GAT1, BCAN, BDP1, BHLHE41, BRIP1, BROX, C1QL2, C1orf21, C2CD4C, C4A, C4BPB, C8orf34, CACNG6, CACUL1, CALML5, CAMK4, CARD16, CASP8, CCDC110, CCDC121, CCDC183, CD200, CDC73, CEACAM21, CENPC, CEP120, CEP68, CFAP74, CGAS, CHN2, CLDN23, CLDN4, CLMB, CMTM1, CNTN1, COLEC11, COX16, CREB3L1, CREM, CSMD1, CSNK1A1L, CST7, CSTF1, CTAGE6, CTRB2, CXCL5, DACH1, DBF4, DCAF1, DCAF4L1, DERPC, DHRS9, DHX58, DLK2, DMD, DNAJC22, DNMBP, DOK1, DTYMK, ELAPOR1, ELAVL3, ELMO3, EPCAM, EPHA3, EPHX2, ERCC4, ETV2, FAM171B, FAM241B, FAM25C, FAM81B, FAXC, FKBP7, FOXF1, FOXI3, FRS2, FRY, FSD1L, FXN, GAB1, GAGE12E, GALNT18, GBP3, GBP4, GDAP1, GGTLC1, GHRHR, GPA33, GPR156, GPRC5B, GRIK2, GTF3C4, HCK, HFE, HIPK3, HNRNPCL1, HOXA13, HOXD10, HSF1, ICOS, ICOSLG, IFIH1, IL1A, IL20, IL33, INHBA, INTS6L, IP6K3, IRF2, IRS4, JCAD, JRKL, KCTD16, KDF1, KIAA1958, KLRG1, KRT75, KRTAP20-3, KSR1, LAX1, LBX2, LDHAL6A, LENG8, LIN7A, LSM14B, LUZP2, LY6G5C, LYPD2, LYZ, MAP9, MARK1, MCC, MCF2L2, MDM4, MEI1, MFAP3L, MFSD2A, MICU3, MISO1, MOCS3, MPEG1, MTMR1, MUC12, MX2, MYL1, MYORG, MYRF, NBR1, NEUROG2, NOL9, NOS3, NPPB, NPY, NRROS, NRXN3, ODR4, OPRD1, OR12D3, OR4C12, OR4D10, OR51E2, OTUD7B, P4HA3, PAPOLG, PARM1, PCDHGA10, PCYT1A, PDE4DIP, PGBD4, PHF6, PLAC1, POGZ, POTEE, PPIL2, PPP4R2, PRLR, PRSS2, PRSS8, PTPRH, PTPRJ, RARB, RBM39, RFLNA, RFX3, RGL4, RGP1, RGPD2, RGPD5, RGPD8, RGS11, RGS21, RHBDL3, RINL, RNF180, RNF6, RTN1, S1PR1, S1PR4, SCIN, SCRT1, SELE, SEMA3D, SEMA6A, SETD7, SGPP1, SGTB, SH3GL3, SH3TC1, SIKE1, SLC16A14, SLC18A1, SLC22A7, SLC24A3, SP6, SPDYA, SPMIP6, SRD5A3, SREK1IP1, SRGAP2B, ST6GALNAC5, STARD4, STMN2, STYX, SYNPO2L, SYT1, SZT2, TACR2, TACR3, TAFA3, TASL, TBC1D12, TBCEL, TCF21, TDO2, TEX9, TINAGL1, TLR3, TM6SF1, TM6SF2, TMEM161B, TMEM191C, TMTC2, TNFSF12-TNFSF13, TNIK, TNKS, TOR1AIP2, TPD52, TREML1, TRIM16, TRIM43, TRIM59, TRIM6-TRIM34, TRIML1, TRPV1, TSPAN15, TSPAN8, TXLNG, TXNL4A, UBE2B, UBXN7, USP18, USP32, USP54, VAT1L, VPS53, VTN, VWA3A, WASF1, WDR49, WDR76, WNT3, XAGE1B, XRCC4, YY2, ZBTB32, ZC3H11A, ZC3HAV1L, ZFP57, ZKSCAN8, ZNF121, ZNF124, ZNF132, ZNF181, ZNF236, ZNF431, ZNF460, ZNF493, ZNF57, ZNF623, ZNF681, ZNF703, ZNF747
